Gene lists read by software from the paper's tables and supplementary files (Rummagene). Names were converted to human gene symbols, whatever the organism studied; row order is not kept.

Genes (1648): ADGRE3, MTPN, BNIP1, CCDC142, LYRM1, CDK2AP1, ANAPC7, TAF7, SNX3, SLC2A3, ATP6AP2, NOMO1, COA6, DNAJC9, TXNL1, CPPED1, PP2D1, PUS3, FOXRED1, CTPS1, C7orf25, SEC23IP, MRPS5, BCL2L1, CALR, PMM2, NUP50, HSPA5, TIMM13, HDGF, CDCA8, PIGT, POP4, CIAPIN1, ANKRD46, GNAL, CHADL, SGK1, KIF23, REEP5, AMBRA1, TTC9C, SUDS3, COPA, TBK1, DDX39B, SYNCRIP, RNASEL, TAX1BP3, BLTP2, UGT1A9, DDB1, SPDL1, TRIP13, UTP3, FASTKD5, TMT1B, QDPR, NELFCD, SRPRB, STX17, KIDINS220, NDUFB10, SLC44A1, TMEM9B, MED10, CFL1, RPP25L, CSNK2A1, FIRRM, GSS, URGCP-MRPS24, SRRD, USP3, CSGALNACT1, CLIC4, PGK1, TCEAL4, CCT4, ALDH9A1, TRIT1, LGALS8, RIOK3, TMEM70, C19orf33, LSM14A, PPP2R1A, DFFA, TUBA1B, OARD1, MOV10, AGK, ELL2, CCT7, B4GALT5, RIC8A, USP22, MAPK1IP1L, CTSB, EPDR1, MEGF8, MRPS11, CRYAB, DDX17, BLOC1S1, SPATS2L, TMEM219, GABARAPL1, EIF4A1, RNF111, SLC25A26, GCC1, ERGIC3, RCL1, CEBPZ, ATP5IF1, CLDN12, B4GALT3, ATP7A, VDAC1, IPO9, MEA1, TGOLN2, NT5C3A, CBX5, IBTK, BCS1L, C19orf53, RAD51AP1, DDHD2, FIS1, PLP2, SUMO3, NDUFB8, RNF113A, SLC39A1, AAMP, NIPA2, MAPK6, PPP2R5D, NDUFAF4, SLC33A1, DNAJC25-GNG10, SYS1, TMEM97, ACY1, PRMT5, FAM111A, MRPL3, SENP2, SELENOS, CXCL16, LYRM4, CEBPZOS, UMAD1, KNOP1, RMND5B, RBM28, TSR1, HMGN2, SHQ1, RECQL5, DELE1, CCDC12, SCAF11, GUCY1A2, EIF4E2, DERL1, UGT1A1, TMEM209, CD44, SRI, FEN1, KPNA3, TMUB2, ZNF691, NDUFS8, MRPS35, ACAT1, GSDME, ETFB, CHCHD2, WDR55, GLCE, CCT6A, GALNT1, ATXN7L3B, TGM2, MTCP1, MRPL15, POT1, STRADA, ZDHHC21, NFX1, UBC, SIRAL1, EIPR1, AP2M1, MPI, TFIP11, MAGEH1, MRPL58, TUFM, RUBCN, TRIM32, UBE2I, ERI3, FYTTD1, OVCA2, DIAPH1, HMGCL, CASP7, OLA1, ATP5F1B, TRA2A, RNF167, NDUFS2, RNGTT, CENPS, POLR3A, CDC6, HDAC3, HNRNPA1L2, STRN3, ST20-MTHFS, LEPROTL1, YAE1, MED18, FZD6, RPL7L1, ABHD4, ACTR2, DPAGT1, FHL2, PSMC5, SPESP1, PRRC1, PEX13, C5orf22, TMEM9, SMC1A, AHNAK, UNC13B, MALL, DNAJA2, COX19, TUT4, PA2G4, SEH1L, CCNG1, RSPH9, NECAP2, DCAF8, COPS7A, MMP24OS, PDE3A, PRICKLE3, BSCL2, FKBP1C, RAB3D, UBAP2, METTL3, DSTN, PSEN1, FAF2, SMIM12, PSMA7, EOLA1, INTS9, CTSC, FAM168B, CDC25B, LDOC1, SFXN4, PPP1R10, ITGB1, APEX1, MT-CO1, SPC24, PTPMT1, NNMT, KLC4, NCOA3, CHMP3, ERGIC1, SRSF1, EEF1D, ENO2, PMAIP1, BUB1, TPP1, PSMD7, ASB3, SUPT7L, SLC35B3, TMEM43, GINS2, KDELR3, RNF41, LOC102724594, NUDCD3, SAE1, BCAS3, ZNF32, APMAP, OAS1, PMP22, SLC25A44, PSMC4, SMIM15, BCL2L2-PABPN1, NSFL1C, EXOSC5, RAB27B, MCFD2, CUEDC2, AP3B1, TTC4, NUP160, SNU13, RFC2, LTAP1, NUDCD2, PFDN2, PRDX5, DNAJB1, RBM4, TTI2, NUP88, PDLIM5, FGFBP1, EEF2, ACIN1, CCNDBP1, C1orf105, PTDSS1, UBE2L6, ACTB, CENPL, CASK, TRAPPC3, DTD1, MRS2, NR3C1, ZNF410, SSR2, GPI, CRTC3, EIF4G2, SHCBP1, ADAR, SUPT4H1, GANAB, PDCD5, UPRT, ISG20L2, MIF, ERLN, UCK2, HDLBP, GGH, SRGAP2C, TXNDC12, GLUL, TCIM, GNG12, ELOA, MFN2, CYP27B1, SLC25A11, PTGES3, NOP56, METTL5, AHCY, NUDT1, HNF1B, ENTPD4, FXYD5, TXNDC17, RETSAT, SWI5, PERP, PGGT1B, TMEM69, HEATR5A, ZNF589, ASPH, MKI67, ARMC1, NRSN2, STX3, MRPS18B, SNX18, TOMM20, YIPF1, GPX8, NUMB, POLR3C, PUM1, SCAMP3, TRIM29, GJA1, ASAH1, CPNE3, ABLIM1, TMEM254, CENPX, TXNDC15, MYADM, TPM3, ARCN1, MYL6B, NMT2, NXF1, SMARCC1, HIPK1, MATR3, HADHB, EFNA1, TRMT61B, PPCDC, CREB3, NIT1, SHBG, LIPA, BSG, RETREG3, MRPL44, TMEM101, EDF1, SMCR8, POU2AF3, ELOVL1, UBE2L3, SHMT1, HACD2, MYG1, SLC25A4, LRRC28, IMP3, MAP3K15, EXOC4, PSMD5, POLDIP3, VTI1B, SEC24C, PSMD12, ACER3, SAT2, CCDC28A, SLC48A1, MARK4, HUWE1, AAGAB, SLC49A4, PARP2, ARL4A, PTGS2, NEDD9, C1GALT1, AGFG1, NDUFA10, TM9SF4, EMC7, HARS1, PXN, TMEM205, PRPF8, H2AC6, HACL1, VAPA, HMOX1, MED27, TOMM22, NDRG1, ALKBH1, AFTPH, RAB1B, HMGB3, CWF19L1, EMG1, KDM2A, BLVRB, PIGM, SLC17A5, UBL4A, ANAPC5, TSKU, ID2, TRAPPC1, NBEA, UBE2D3, SLCO5A1, ACLY, YARS1, TIMM22, TGIF1, TXLNA, SPRYD4, LDLR, ZHX1-C8orf76, SRP68, RTL8A, KPNB1, CYB5R1, RNF4, MIS18BP1, PARP4, UNC5D, AJUBA, TMEM230, ABCC2, NRDC, PABPN1, TYW1, FTH1, CKMT1B, GNG10, GABRA5, BDKRB2, ARF1, PDGFA, EXOC2, MSN, HMCES, RAB13, HNRNPA3, JSRP1, CIAO2B, NICN1, NDRG3, KCNH3, ASTN2, SPPL2A, IMMT, MICU1, GPRC5B, MCM7, NMI, TMEM11, PLIN2, DRAM2, CPLX2, CXCL5, SPCS2, HNRNPA1L3, TINF2, FAM3C, RNASEH1, CPEB4, DUSP11, MSL3, MCRS1, THSD4, NME1-NME2, TAGLN2, CIMIP2A, ASB6, INKA2, MPC1, VAMP7, SH3BGRL3, UBXN10, MTUS1, PSMD8, MED11, H2AJ, SPINT2, STOML2, DMAC2, CYP24A1, EBNA1BP2, DALRD3, MPHOSPH9, RNF216, HMOX2, PEX11B, NXT2, ATAD1, TMPPE, FOCAD, FSCN3, HCCS, SERBP1, GSTO1, SYNGR2, DCAF12, EIF2B4, HARS2, BIRC5, UBA1, PUF60, MLEC, SBF2, FIBP, NCSTN, MGME1, BPHL, DIABLO, LEPROT, DDB2, WRAP53, MOB4, MTHFD2, JUP, TEX10, EIF3B, LBH, TULP3, SMS, HDAC8, FANCI, AP3S1, FNTB, PSME3IP1, TTC5, TMEM263, LCMT1, CYB5D2, XTBD1, LMAN2, PAQR5, GATD3, RPL18, RAB5B, DPM2, THRAP3, GLE1, NUP42, MXD1, HPRT1, PIGU, PRPF38A, PIGH, CARNMT1, ARL2BP, TUBA1C, TLK1, SNX5, NARF, UBE3B, COA5, ING4, PRRC2C, KDM4C, PSMC3, SNRPD1, ANKRD17, AUP1, SLC5A6, STAT3, MRPS18A, PPP1CA, UNC45A, COQ9, TXN2, PDRG1, RHOA, ELOF1, PIGA, ARHGAP6, UQCRC1, NTMT1, LSM2, SPCS3, ZNF207, COG4, ILK, LARS2, MTHFS, CNPPD1, WARS1, POLDIP2, NAGK, PRPS2, MYO10, PLEKHH1, CD24, LIMA1, MEAF6, JPT1, TRIM2, VASP, CTTN, POLR2D, TUBG2, ISOC1, NSL1, NEFL, PLRG1, GALT, SLC7A7, AK6, DUSP14, TPD52L1, IFT52, SKA3, HMG20A, TMEM141, KRCC1, ELP6, PIGS, PUDP, GBA2, NOP2, DCPH1, CCDC43, HADHA, GTF3C2, WDR6, HYOU1, BLOC1S2, CRIM1, ARPC4, ARF6, GYG1, G3BP2, C3orf38, MPDZ, EDN1, GNAI3, DDX10, CSTF1, IFI35, TRAPPC4, DENND10, CSDC2, H2BC12, NDUFS6, COPS6, PGAM4, USP10, NCAPD2, NCAPD3, CCPG1, ARFGAP2, ALDH3A2, TUBA4A, GON7, PROS1, RBBP4, TIMM17B, NR2F2, PRC1, COA4, YTHDF2, TWSG1, WDR89, HEATR1, KIF20A, GABARAPL2, KANSL3, SPR, PNKD, RRAGB, UXS1, ANKFY1, POLG, SRGAP2, P2RX4, TWF1, H4C9, RPS6KB1, GALNT18, UGT1A3, POLD4, CHCHD7, KIF2C, ZNF7, DYNC1H1, HNRNPR, NET1, WDR43, HYCC1, TRIM21, PAN2, LDAH, HPS4, UBOX5, TOMM34, RPA2, ZNF326, PDE4B, SERPINB1, ABCF1, PELO, SNRNP25, ADAM9, EEF1AKMT4-ECE2, CHEK1, DAP, PSMG3, HNRNPUL1, SLC25A6, MCM2, TRAFD1, TSPAN3, NKIRAS1, ARV1, MZT1, MSRB1, MDH2, THTPA, SARM1, UGT1A4, COASY, THYN1, ACO1, RASL12, TEX261, DPH6, TMED4, SLC35A5, TIMCC, RBIS, MID1, GLMP, ELF3, USP36, RBM4B, RHNO1, ENO3, MRPL46, SRPRA, BCL2L13, KIFBP, HOOK2, STX7, ZNF771, EIF4H, MLPH, DPH1, BNIP3, IGFBP4, BUD23, SQSTM1, PTPRD, NCOA5, ZC3HAV1, STK3, COA3, NACA, MTCL1, GRB2, SLC37A3, KRT8, NAXE, NIFK, VKORC1, EZR, ISCA2, PRKG1, SLC37A4, DDT, CCDC47, CENPN, TALDO1, DDX56, MYOF, ZFP36L1, NOLC1, DEDD, WBP11, GOSR2, UBAP2L, TFRC, ATP6AP1, TUBGCP2, ZNF3, NFIB, ITGA1, ARSL, MIF4GD, COL4A3, ZFP36L2, TMEM214, ATP1A1, ECHS1, OVOL2, GEMIN7, AAR2, UGT1A8, SOAT1, ARG2, FAM114A2, TACC2, GNPNAT1, CLU, POLR2C, SLC38A1, MANBAL, ATG16L1, CSTF2T, NEDD1, FEZ2, RPA1, CARHSP1, TAF9, DDX50, PIP4K2B, PIGO, H1-2, DGKG, MSRB3, ODF2, STOM, GINS4, SRRM5, APRT, MRPS21, NME6, RNF114, SIN3A, HIF1AN, GINS1, TUBA1A, M6PR, F11R, AGTRAP, CFAP418, MAGED2, CDC50A, PSMD6, ZNF33A, FOXC1, EFTUD2, ARL2, UBR7, DCTN5, DYNC1I2, ERAL1, ENSA, DRG2, MRPL16, FABP5, PPIA, SMIM7, FGL1, LGALS3BP, CSTB, PSMF1, PHC1, RPP38, QPCT, TWNK, GGCX, HSD17B10, MORC4, SNRNP200, ABCC3, TECR, PQBP1, CD99, PIP4K2C, PPP1R11, ZBTB38, SF3B2, OAZ1, CDCA7L, RPL13, LAS1L, SRA1, G6PD, JAGN1, CTBP1, VAMP3, CPSF7, MRPS25, ARL8B, GOLGA7, HNRNPF, ADGRG1, MUL1, N4BP2L2, KCNK1, GNPAT, TMED2, RPL28, MEST, SEC23A, TGFB1, MAGEA3, MMAB, PGAM1, TCTN3, LYSET, ZCCHC7, AAAS, SERTAD3, NEU1, PHYH, PLPP3, TAF15, PFN1, ALAS1, TOX4, TMPO, NAP1L4, SELENBP1, MTMR11, CTSZ, PRSS23, IQCK, TPD52L2, DCTN1, PSME3, UBE3C, SLK, PMM1, BUD31, GSTP1, MRPS24, FLAD1, SNAP25, ARPC2, ITGB1BP1, IRS2, SF3B3, G6PC3, DDX21, FTSJ1, CDK2AP2, AP2B1, MTERF4, GSTZ1, STRAP, YIF1B, TK1, UGT1A5, PIGC, ARPC1B, EIF4B, PRKAG2, NCAPG2, TMEM68, HINT2, KPNA4, SLC38A2, HACD3, DEGS1, ERP29, ACTG1, STIP1, UIMC1, EIF3CL, RPS19, SFT2D1, HNRNPC, HPS1, MAPRE2, VPS28, PON2, MAP7, XPNPEP1, SEC31A, BTD, PABPC1L, YTHDF1, PPP6R3, PDHA1, DCTD, RPS9, DHX9, SPAG5, NSDHL, PEA15, NTAQ1, LAMC1, SPIN1, SLC3A2, ANXA7, IDS, VCF1, TIPRL, UNC50, DTL, MOB1A, HTRA1, TMEM147, OAT, ERH, CMPK1, ACOT9, ALDOA, USP40, SFXN1, MIA3, DDX24, MISFA, AKR1C1, MRPL49, PAFAH1B1, MRNIP, HDDC3, SLC50A1, PDAP1, SPRYD7, C8orf33, FAM32A, HAX1, ELOVL5, TSR2, TRA2B, MPV17, SEC22C, TRIM5, DDX41, KRT81, SPIDR, ABCF3, GET3, SLC35B4, CPS1, TMEM59, COMMD5, IDH3G, CIB1, SNAPC1, DPY30, RAP1A, UGT1A10, NANS, SRP19, ALDOC, BIN3, PRUNE1, TM9SF2, POLR3H, AKR1C2, CENPS-CORT, AK2, SP1, GALNT14, UXT, MISP, GATB, ABHD10, ABCC1, IP6K2, EAPP, GRN, XYLT2, PRAME, CXCL1, POLE3, C11orf98, KCNJ10, ERBB2, TBL1XR1, PCDH9, LGMN, CDCA7, VCAN, COMMD7, SNRNP35, HCRTR1, ARNT, PRPF3, MTCH2, SUOX, TP53INP2, STK16, RNF5, MTNAP1, CYFIP1, CHURC1-FNTB, RNF185, PPOX, PPP3CA, DARS2, MRM2, EIF2AK1, PLPP5, IRF9, HEBP1, DDX3X, BOLA2B, SLC25A40, PCCB, ARSB, ATG7, PDGFRL, NDUFAF3, TMEM135, ATG13, COG6, P4HA3, UQCC1, UGT1A7, IFI30, CNOT1, BHLHE40, SYNC, MYDGF, B4GALT4, NOB1, SF3B5, SYNJ2BP-COX16, RHBDD2, BEX3, RPP21, SPDYA, TUBG1, DHCR24, TRMT5, TUBB, WDFY1, FBXO22, PRKAG1, C5orf15, NDRG2, AP1G1, TBC1D31, AIFM2, OSGEPL1, MCM3, LPCAT3, SLC20A1, HADH, DENR, FARS2, COMMD4, TBPL1, HIBADH, CD151, PIGV, CENPQ, SLC23A2, CSNK2A3, USP11, MAP3K14, SLC16A1, EIF3A, SCD, SWAP70, ZNF655, TARS2, GEMIN8, SERPINE1, SH2D4A, CHMP1B, SPTY2D1, NUDT21, EID3, RCN1, CDC37L1, KRT86, TEX264, PKM, ERLIN1, TMED3, CNGB3, GPHRA, FBXO7, EMP2, RNF7, DDX23, DDX19A, RDX, NHLRC3, COPS9, UBE2G2, METTL18, FAM161B, PCNX4, SMAD5, GLYR1, UBXN11, PARN, PMVK, CINP, KHNYN, CAV2, ROCK1, RRAGC, ACO2, CAPNS1, CEMIP2, PRKRA, CDC20B, MAX, CYB561A3, POLR2L, AARS1, PCGF5, SDHA, PEX19, FKBP2, GTF2I, PRIM1, NHP2, CFAP92, POLR1B, GTF2H1, SLC66A3, RPL15, PAICS, ELMO2, PFKFB2, SNX32, CYREN, HYLS1, RNF139, ZDHHC13, FECH, HLA-DMB, LARP1, KIAA1191, MTMR2, FUT8, TMED9, RBBP9, CHCHD3, RNASEH2A, SFRP4, PPAT, SNRPN, TDP1, C8orf76, GLO1, PDE10A, TMEM92, GLRX2, JUND, NEGR1, CERS2, CCDC25, PYM1, ERCC3, SLC35A4, LSM10, MED31, ARRDC3, GLB1, PCYOX1, TKFC, THUMPD2, CGGBP1, EEF1AKMT4, RAB9A, NAT10, MAGEA6, NRAS, DNAJC10, VTN, DAXX, CTNND1, MEGF9, NAE1, PROCR, BIRC2, S100A16, UHRF2, REXO2, THSD8, ARMCX6, MANF, MRPL10, NABP2, MRPS15, SNX11, NFU1, B3GNT4, GINS3, TCEA1, ARF5, DCAF6, GBA1, EPB41L1, MLX, EHD2, TKT, SNX24, NNT, RBMX2, TTC17, MUC13, MRPL2, COCH, CAVIN2, UCHL5, KBTBD4, PEBP1, PLEKHB2, PFKM, PRORP, FLOT2, MED28, RAD9A, CTNS, CCAR2, B4GALNT1, CDV3, E2F5, CDC42SE2, SCAMP1, SDR39U1, MRTO4, PRCP, AURKB, CSNK1A1, PPIC, NEK2, HDDC2, CD9, GSTM4, DCTPP1, ATF4, EMC6, NCOA4, YIPF3, DPP3, EXD2, MRPS27, PPHLN1, BTN2A1, C1S, LEPR, MRPL57, BCKDHA, VCL, EIF3C, SLC51B, RNF103-CHMP3, KIF22, SNRPA1, RAB5A, TMEM140, DMAC1, NME2, DNAH11, FAM149B1, PHF20, RND3, CDCA5, ZMIZ1, PLLP, TPP2, COX16, NCOA6, ILRUN, ZNF576, SNRNP27, NANP, SCAMP2, MAP1B, QARS1, MAT2A, HSPB1, MAGED1, LBHD1, COQ5, TM9SF1, RBM23, PLOD1, CAPZB, SLC71A1, EIF2B1, UQCRFS1, RGS2, PDXK, UBE2A, CPSF6, ZNG1A, ZNF565, MEMO1, GPBP1L1, TUBB4B, TOB2, ACAD9, CRADD, ZNF830, LZIC, PLAU, HMGN4, DDX39A, ORC5, PPIL1, SMIM19, MIEN1, PIK3C2A, FADS2, S100P, PTGR2, MTHFD1, NIPSNAP1, MRPS6, SHMT2, KLF10, L3MBTL2, TMCC1, RALB, SUPT16H, VRK3, RPN1, KXD1, ALG14, AURKA, APEX2, AIMP2, ATP6V0D1, MTERF3, PLAUR, SELENOW, CHAC2, TIMM9, EDEM2, METTL1, FTSJ3, IVNS1ABP, TMEM79, NDUFS3, NECAP1, DPF2, OS9, HJURP, OAZ2, RPS15, NUCLEOLIN, TMEM50A, CTSA, LITAF, MLIP, SRSF7, STC1, CUL4B, EXO1, TMEM186, RNFT1, COL4A5, EGLN2, CDK5RAP3, RHOC, DNAJC7, POLR1C, NR4A1, ZDHHC9, SYNJ2BP, LMCD1, AZIN1, USH1C, CANX, MARS1, TRIM39-RPP21, NBR1, UCP2, MRRF, DNAJB14, COPG1, CNPY2, RPL29, ARPC4-TTLL3, MRPL52, FKBP1A, FAT1, PCMT1, CCT6B, ZDHHC5, CSRP1, CRCP, CLDN2, SYVN1, C6orf89, PEF1, DHRS7, MSI2, TAF10, AIFM1, MRFAP1L1, ANXA8L1, RPAP2, EPHX1, ZIC2, RRAGA, CD99L2, HKDC1, MRPL43, SDHC, CDR2L, PPME1, PAN3, COPZ1, MEIOC, ZNF317, GPX4, CALCOCO2, UBAC2, DGLUCY, CORO1C, SARAF, MRPL53, GABRB3, TPGS2, DDTL, ZNF146, UBE2Z, ZMAT2, TIMM23, DKK1, CS, VMA12, LMAN1, CSTPP1, TMED5, PSAT1, TNFRSF10D, EFL1, DHPS, PGAP2, DUSP3, SUCLG2, HEXA, AP1G2, PHB1, GPRC5A, GRHPR, LAMTOR1, CDCA3, MRPS12, TIMELESS, PPP2CB, EIF1, RBM14-RBM4, CLP1, EMC1, TXNRD1, PCBD1, CHMP2A, GNPDA1, CNDP2, CMC4, CALM1, MBTPS2, RABIF, ANP32A, POC1B, PSMD9, LASP1, ANKAR, CXCL8, OGT, SEC13, NDUFB11, THADA, UGT1A6, SMYD5, SMN1, ABHD14A-ACY1
Column: mmc4.xlsx-ST3A-gene_symbol

Genes (276): HDAC6, PPP1CB, COMT, ITIH2, ZFPL1, RRM1, TNPO2, RSU1, ANXA6, MTSS1, ZFR, RGN, SYVN1, PPP1R14A, FDX1, POLD2, GCLM, CPPED1, CCL5, ANKRD54, ARAF, APOB, RINT1, GIMAP4, AMPD2, SLC35B2, NDUFB5, NUP88, ELP6, H1-10, SH3GLB1, HSD17B11, HPRT1, RBM15, ATP2C1, XPO4, IDS, HNRNPL, RSBN1L, NCF2, ERP44, ZYX, EFHD2, CCDC40, FAM50A, MDH1, FN3KRP, KMT2A, PDLIM1, S100A8, MEFV, DMTN, NUCKS1, FABP1, TCL1A, ATP6V1F, EIF2A, DENR, ST6GAL1, S100A12, ELOC, ZC3H7A, PAAF1, MYH10, MTA2, GSS, ISCA2, CA2, PDCD5, NUP58, HPSE, AP1S1, MYG1, PIP4K2A, LCP2, METTL26, DDX42, SCAMP2, ARID1B, NAPA, PPM1G, RGCC, SIT1, CNST, KIF3A, RAB8B, BPNT2, ERAP1, CTTN, RPL35A, TK2, GSTM2, CENPE, IVD, RRP1B, PATL1, LGALS3, RPS6KA4, RBM17, METAP2, DUT, AGPAT3, HSPA4, MICU2, PARVG, EXOSC8, MRPL37, AGFG1, SERPINA3, ATXN2L, RNF2, WDR43, TTC1, SLMAP, MPST, ANXA5, NEXN, SASH3, TCF25, MRPL53, ANXA4, TARS1, PPWD1, TM9SF2, PSMA7, ZNF512, SLC4A2, GALNS, RARS1, PFKM, TRIM14, WDR44, WDR18, AK3, RANBP3, CRAT, RPS25, COQ7, USP24, EIF4B, TAGLN2, PCF11, LDHA, NDUFB8, NHLRC2, CD38, SCAF11, RNF31, XRCC1, NIPSNAP2, PGM2, SKIC2, SLC25A24, ACSL4, ZNF185, SLC33A1, RACK1, IFIT1, MIA2, WDR55, HABP2, RUNX3, PUM2, DNAJA3, SMARCC2, SNCA, WDR11, BTN3A3, USP47, ABRACL, STK38, NAA10, ADAM10, IAH1, ETFB, SVIL, UBL7, GPR108, RNF214, PSMA6, YBX1, CIRBP, CEP135, RBMXL1, IRF2BP1, MAPKAPK2, CCT5, CD69, HADH, RTCB, UTP23, TIMM50, HBS1L, GPX1, NMNAT3, BHMT, NFYB, MYDGF, DPM3, DPM1, SRP54, GIMAP6, PHF11, NOP10, APOBEC3G, MTPN, DDX1, PSMB4, CCDC88B, RPS9, CD2BP2, SUSD1, TERF1, EMC2, PIK3R1, RNPS1, COG6, MEMO1, PSMB1, DDAH2, EHD4, HSPB1, RAB3GAP1, HIP1, SRSF2, EZR, CDV3, BCR, IMPDH2, EXOC3, PHF3, UQCR10, STT3A, PTER, ALYREF, FUCA1, NBAS, LYST, SUCLG1, RPL7A, TKT, B4GALT1, GGA1, RAB3C, DRG1, PUF60, COPS4, GGCT, STXBP5, CNPY4, ADCY7, LZIC, PPOX, SORD, BLOC1S6, PYGB, CENPA, CYP20A1, PARP4, PNKP, QSOX1, TRMT2A, CUTC, CNDP2, OCIAD1, RAP1GDS1, EEFSEC, S100A9, AIFM1, ATP2B4, UIMC1, RPL12, DAB2, TXLNG, SERPINE2, ROCK2
Column: mmc5.xlsx-ST4A-Unnamed_3

Genes (84): ACADSB, BCL2L1, GGACT, SPCS3, MCFD2, NPC2, SPTLC2, MVP, PNO1, PRMT3, RPL31, CFDP1, ENOPH1, LEO1, COPS7A, COMMD8, UCK2, CLIP1, TIMM44, HMGN4, MRPS14, WFS1, BAG3, TMEM263, TMA16, ITM2B, ATP6AP1, DKC1, COXFA4, EDC4, CARHSP1, ACOT1, SBDS, QNG1, ATP6AP2, TIMM8A, BCKDHA, FSCN1, BLTP3A, CDC42BPA, CTSD, ASCC3, NDRG3, MTX2, ESD, SPATS2, TMX4, MACF1, DBI, EIF3H, HOOK3, MUC13, RAPH1, POLR1B, PITPNB, ATP6V1F, ATP6V1B2, UMPS, TMSB4X, AKR7A2, KLC1, PRKACB, ELAC2, NEK7, ARL8B, DDX50, RER1, SERF2, DHX30, MTHFD1L, FDPS, MYDGF, FDFT1, SAFB2, POLD1, PSAP, GABARAPL2, PCK2, NDC1, DYNC1LI1, ENO2, KIF2A, RNF213, PSMA5
Column: mmc5.xlsx-ST4B-Gene_names

Genes (398): RELA, RAB5C, PDCD5, TAB1, UTP15, SLC43A2, C11orf98, PKM, NUDT2, PLIN2, CLUH, BKGD, EIF2A, TBC1D15, CC2D1A, LGALS8, PDXDC1, FCGR2A, PRSS57, SLC25A3, DLAT, SLC30A1, LTN1, RGS19, POGLUT1, ARID3A, ACAD8, MT-CO2, POLDIP2, TSR1, GGH, GPN1, RPS23, ELANE, MRPL43, EHD3, NIBAN2, COQ9, KPNA2, OCIAD2, SYVN1, ACAA1, OASL, NRM, TBC1D2, TRAPPC8, SELENOT, CTSD, YIPF3, TPST2, RPL27A, CIB1, DHODH, CTDSPL2, ABCB7, MBD2, MLYCD, TST, ARL8A, NT5E, CYB561D2, RNMT, CERT1, COQ5, LYPLA2, NPL, MRPL21, UTP6, GNB4, CTSL, MRPL15, TRAPPC3, CDC40, MON2, HLA-B, RPL12, TAF5, RCN2, UBR7, SLC30A7, IMP3, GHDC, HSPE1, S100A12, FKBP3, POLR2D, GUK1, ITPA, TPMT, PDK1, RUSF1, RRM1, TMED2, BTF3L4, CHMP2A, UBE2G1, CHMP1A, UBE4A, FAU, DDX20, HLA-DMB, CTSG, MRPL16, ATRX, BRD3, SRSF11, RRS1, NUDCD1, IPO9, TPM4, HECTD1, ACTG1, LSM4, ATL3, PDE12, FGL2, RPL6, STX10, GET3, PEX14, SHMT1, RPL21, FLAD1, AKR7A2, DBT, PSME2, PAF1, RAP2B, TUBB6, NDRG3, WDR26, MTMR9, NDUFS7, ITSN2, MYO1C, PRKAG1, DYNLL1, RNASEH2C, HMG20A, LSM1, DHX16, PF4V1, TXNIP, MCM5, HMBS, RPL7L1, HP1BP3, AP1S1, TBC1D10C, RPL7A, PYCR2, KYNU, FYTTD1, RPL9, TRMT61A, ARPC5L, UBE2L6, PPP4R2, NARS2, SOAT1, RPS25, FSCN1, MORC3, NUP37, PSMB5, SASH3, EIF3H, MRPL41, HYPK, TMX1, FPR1, PPOX, HSPA13, HSD17B12, LSM8, RBM5, EMC2, SLC75A1, TERF2, MIER1, AP2S1, CDA, WDR48, TRAFD1, ATP5F1D, ALPL, FCN1, PRPS1, SARNP, EIF2D, CEBPZ, EPX, PGM2L1, MYCBP, FARSB, TFCP2, PIK3C3, ACAT2, TTN, SNX9, MAPKAPK2, GM2A, UAP1L1, TOMM34, ISOC2, OAT, GPNMB, BAG2, FMR1, RPL3, TXN, RPL37A, FKBP1A, DDRGK1, PPP6R3, MRC1, NUDT19, IRAK4, HPF1, STAM2, RNASE3, ELOB, ARMC8, ACO1, RETREG3, HVCN1, ARRB1, ARL3, ARAF, NPEPL1, MYG1, SRSF6, CHD3, PTPN2, DRG2, RAP2C, NDUFA1, SCRIB, TCL1A, SERPINB2, COX6A1, ZFPL1, GPD2, PLS3, RPL24, CTBS, PPCS, SAP30, CD47, DIS3, KRT18, SCAF8, RBBP7, STAU1, PRKAR2B, SAP30BP, PUS1, ZNF22, SERPINH1, SFN, PSAT1, EIPR1, NDUFB1, FLNC, NFKBIE, PSMD8, TRIP13, SPR, RPL27, ARHGAP27, PRPF38A, CD63, BSG, TWF1, GATD1, PYCARD, WDR36, RPS24, RFTN1, ACOT7, ERAP2, EPN1, BDH1, MPO, MAP7D1, MAU2, VPS45, TCF25, HACD3, TGFB1, RPS27, TPRKB, CDC23, PLD3, SF3B4, SNRPA, NMT1, MPHOSPH10, NCAPG, GAK, TRRAP, UROD, TSPO, EIF3K, DAB2, ERMP1, DERL1, NDUFB10, PSMD7, NUP43, RNASE2, CAST, RBM19, TRIM56, ATP6V1D, CPNE2, SLC3A2, RPL23, APOBEC3C, PAIP2, NDUFB7, TMX3, CRELD2, NQO2, ALYREF, SYPL1, CYC1, RBM34, SERPINB8, RAB24, LIMA1, MRPL27, HAT1, CARM1, YKT6, FLNB, WDR89, YIPF5, DHX30, EEF1B2, COG3, TECR, ZNF787, GALNT1, GIT1, ECI2, GLMN, INTS5, VPS35L, RPL36, H4C1, CHCHD1, TOMM22, ACP2, NHLRC2, CD177, SLC25A4, RDX, MRPS15, PRG3, CRISP3, SEC24B, CARHSP1, COG5, FMNL1, TRMT112, GTF3C5, SNRPE, SZRD1, MAP1S, C1QBP, DDX24, SMC4, RBM42, VNN1, RABL3, ABCF2, UBE4B, POLE3, UBASH3B, RASA1, YIF1B, PI4K2A, GTF2F2, BORCS8, HNRNPK, PTPRE, CARD11, POLR2I, LEMD3, ELMOD2, S100A6, INTS6, GET4, SLC25A13, RAD21, DMAP1, GPSM3
Column: mmc6.xlsx-ST5C-Gene_names

Genes (416): SOAT1, BKGD, TRMT61A, RBBP7, TST, SPR, RPS24, GALNT1, MAP7D1, TMX3, VPS45, CD63, FKBP3, NUDT19, RASA1, SFN, GNB4, CRISP3, TBC1D2, SARNP, RAP2B, TPRKB, RPL17, GPSM3, RBM42, KPNA2, OAT, UBE2L6, HSPE1, PSMB5, PTPN2, STX10, TUBB6, CDA, IPO9, HP1BP3, DRG2, RNMT, ACOT7, DMAP1, RPL27A, PIK3C3, SLC25A3, GHDC, LGALS8, GPN1, RPL21, MRPL41, TRMT112, CARD11, BSG, LSM8, CHMP1A, FLNC, MLYCD, NDUFB10, SLC43A2, H4C1, TRAFD1, PAIP2, GPD2, NUDCD1, CTDSPL2, MAP1S, RGS19, TPST2, DHX30, PRG3, RDX, NDUFA1, SRSF6, KRT18, INTS5, PTPRE, LYPLA2, EIF3H, UROD, MYG1, BRD3, MRPL27, ALPL, TRIP13, LIMA1, INTS6, EEF1B2, RPL7L1, PKM, NUDT2, PRPS1, S100A6, RRS1, DAB2, HPF1, RUSF1, GTF2F2, VAMP3, PRKAG1, ACAA1, C11orf98, GET4, ARID3A, PSMD8, FLAD1, NUP43, NCAPG, TFCP2, RPL23, PDCD5, PLIN2, ELANE, BORCS8, COG3, HNRNPK, UBE4B, UBE4A, HMG20A, RPL3, ACAT2, COX6A1, RPL24, RPS23, TBC1D10C, GLMN, MT-CO2, CYB561D2, RELA, CERT1, TERF2, CHCHD1, TSR1, CD8B, ABCB7, YKT6, NQO2, ARL3, GIT1, PUS1, TSPO, COQ5, SASH3, ADGRG3, MOB1B, GTF3C5, SHMT1, PRPF38A, SLC30A7, FAU, C11orf58, TAF5, PPP6R3, GAK, ABCF2, YIPF3, AP2S1, CARM1, AKR7A2, ARL8A, C1QBP, MRPL43, RPS27, ARAF, STAU1, HVCN1, YIF1B, IGF2BP3, TTN, HMBS, UTP15, RFTN1, HSPA13, NPL, DDRGK1, PPOX, TRIM56, ZNF22, EIF2A, DHX16, EIF2D, PDE12, POLE3, MORC3, EMC2, ACAD8, DERL1, DDX20, RAP2C, RPL12, NHLRC2, MON2, RBM19, FPR1, SEC24B, TXNIP, HLA-B, SNX9, MYO1C, MRPS15, FCGR2A, RPL27, RCN2, ARPC5L, EHD3, GPNMB, RPS25, DIS3, MTMR9, PPP4R2, ERAP2, UBE2D3, SAP30BP, VNN1, SYVN1, TECR, ACP2, TPMT, RRM1, SERPINH1, SNRPE, HECTD1, MRPL15, BAG2, RPL9, TAB1, SMC4, KYNU, ACTG1, UBR7, RNASEH2C, TRRAP, PAF1, RAC1, RPL36, WDR36, COQ9, AP1S1, ELOB, CAST, MIER1, WDR89, DLAT, GUK1, RAB5C, CTBS, RPL7A, PRSS57, ISOC2, ALYREF, SLC3A2, RETREG3, TBC1D15, OASL, FARSB, EIPR1, SLC25A13, FKBP1A, TRAPPC8, SERPINB8, ATP5F1D, NRM, CPNE2, HYPK, SF3B4, ATRX, VPS35L, MRC1, POLR2I, RAD21, LSM4, PSAT1, FYTTD1, BACC1, UTP6, TCF25, PDK1, CHMP2A, PLS3, RAB24, CRELD2, FGL2, HACD3, HAT1, STAM2, BTN3A3, SCAF8, NDRG3, SNRPA, CD177, FSCN1, BTF3L4, UAP1L1, CDC23, NELFCD, HLA-DMB, RABL3, FLNB, HSD17B12, MBD2, ACO1, SERPINB2, ELMOD2, GET3, SLC30A1, NARS2, SCRIB, ATL3, PF4V1, TCL1A, NFKBIE, EPN1, RBM5, RNASE2, MPHOSPH10, S100A12, CARHSP1, POGLUT1, CD47, WDR48, COG5, TOMM34, CEBPZ, LSM1, SRSF11, UBE2G1, CDC40, MCM5, SLC75A1, PLD3, NPEPL1, TXN, PGM2L1, MRPL16, TWF1, CTSD, UBASH3B, PSMD7, ARMC8, NDUFB1, NDUFB7, DHODH, CLUH, TGFB1, ARRB1, SAP30, FCN1, ZFPL1, CYC1, ARHGAP27, POLR2D, OCIAD2, NT5E, RPL37A, ERMP1, ZNF787, PPCS, GM2A, PRKAR2B, NMT1, EPX, MYCBP, SLC25A4, SAR1B, PYCR2, TRAPPC3, CHCHD2, DDX24, ACTC1, PEX14, IMP3, CHURC1-FNTB, SELENOT, FMNL1, TMED2, CTSL, PI4K2A, NUP37, CIB1, PYCARD, FMR1, CTSG, MRPL21, POLDIP2, EIF3K, TOMM22, BDH1, ITPA, RPS26, UTP14A, LEMD3, DYNLL1, GGH, NDUFS7, RNASE3, PDXDC1, APOBEC3C, MAU2, DBT, SZRD1, SYPL1, CC2D1A, MPO, MAPKAPK2, ECI2, IRAK4, TPM4, GATD1, ITSN2, CHD3, RBM34, PSME2, TMX1, ATP6V1D, WDR26, YIPF5, LTN1, NIBAN2, RPL6
Column: mmc6.xlsx-ST5C-Gene_name

Paper: PMC12159498 (part 3 of 3)
